Paper: PMC8724589
Source: Rummagene, which extracts columns of genes from supplementary tables. Genes are given as human symbols even where the study used another organism, and not in the table's order.

Column: fphar-12-758049.nxml--Gene_symbol
Caption: were obtained. To further analyze the underlying mechanism of CR against IS, 85 targets (**Table 2**)  The target information of CR against ISABCB1ACEADORA1ADORA2AADRB1ADRB2AGTR1ALBALOX15ALOX5ALOX5APAPPBACE1BCHEBRD2CA1CA2CNR1CREBBPCXCL8CYP11B2CYP2C19CYP2C9CYP3A4DPP4EDNRAEGFRELANEENPEPEPHX2ESR1F2F2RF3F7HIF1AHSD11B1HTR1AHTR2AICAM1IDO1IL1BITGA2BITGALITGB2JUNKDRMAPK1METMMP1MMP2MMP3MMP8MMP9MPONFE2L2NOS2NOTCH1PARP1PDE4DPIK3CAPIK3CBPLA2G2APPARAPPARGPSEN1PTGS1PTGS2PTPRCRELARENRPS6KB1SELESERPINE1SHBGSLC6A4SRCSTAT3TBXAS1TGFBR1TLR4TSPOTTRVCAM1VEGFA
Genes (85): ABCB1, ACE, ADORA1, ADORA2A, ADRB1, ADRB2, AGTR1, ALB, ALOX15, ALOX5, ALOX5AP, APP, BACE1, BCHE, BRD2, CA1, CA2, CNR1, CREBBP, CXCL8, CYP11B2, CYP2C19, CYP2C9, CYP3A4, DPP4, EDNRA, EGFR, ELANE, ENPEP, EPHX2, ESR1, F2, F2R, F3, F7, HIF1A, HSD11B1, HTR1A, HTR2A, ICAM1, IDO1, IL1B, ITGA2B, ITGAL, ITGB2, JUN, KDR, MAPK1, MET, MMP1, MMP2, MMP3, MMP8, MMP9, MPO, NFE2L2, NOS2, NOTCH1, PARP1, PDE4D, PIK3CA, PIK3CB, PLA2G2A, PPARA, PPARG, PSEN1, PTGS1, PTGS2, PTPRC, RELA, REN, RPS6KB1, SELE, SERPINE1, SHBG, SLC6A4, SRC, STAT3, TBXAS1, TGFBR1, TLR4, TSPO, TTR, VCAM1, VEGFA
